Paper: PMC12778187
Source: Rummagene, which extracts columns of genes from supplementary tables. Genes are given as human symbols even where the study used another organism, and not in the table's order.

Column: medi-105-e45447-s001.xlsx-Table_S3-Unnamed_32; medi-105-e45447-s001.xlsx-Table_S4-Unnamed_10
Genes (184): CCNF AIP UBQLN1 TMEM147 DRD4 TACR3 RFX5 SIX3 ERO1A CELF2 FER1L5 GRB10 RGPD1 PTPN2 CERS2 TMEM132D MED24 DST UBE2Q1 MRPS22 DPH1 CYREN AP2S1 TRIM68 NDUFS7 MVB12A POLR2J PCGF3 RECQL4 IQCK SCMH1 MOGAT2 ANK2 TCIRG1 NKX2-6 FEZF1 NMUR1 RNF187 MPRIP ZXDB DPP4 ERP29 KLK15 USP2 RASGEF1A CLK3 RNF43 HFE MAP6D1 AHDC1 NPEPL1 DRC8 NAP1L1 HK2 SALL1 CPT2 WWP1 ZNF484 PSMD7 ABHD3 PHF10 COPS8 FAM234B ATG14 ANKRD24 GPAT2 GAS2L1 SIAH2 GFOD1 CTPS1 ZNF341 KLHDC2 TMEM41A GLS MSI2 LRRTM4 ICAM2 RPL41 HOXA10-HOXA9 MYLK4 IL27RA ANKS1B ANKRD11 CAB39L PYGB BOK PCDHB15 KIF18B SMAP2 PROC ZFHX3 ADAMTS12 ITGA9 RNF144A CEP152 UBE2I IFT122 IFNGR2 GDPD2 RNPEPL1 CHRNB3 TSPAN9 ZNG1E CDPF1 FADD ATMIN GHDC CAMTA1 CTDSP1 TESK2 CSNK1G2 SERP2 FN3KRP USP20 DCTN1 PARVA AOAH DUSP2 TMCC3 PTPRS HECA SNX8 CFC1B NID2 TSHZ3 HAAO CRHR1 ARAP1 CSE1L ZNF582 THUMPD3 TUBB HOXC10 CHRM3 PTPN7 ELMO1 NOP56 TPSB2 TSPAN11 KLHL15 SLC13A1 BLTP3B MAP2K7 KRT86 ZFTRAF1 CRABP2 PKMYT1 RPL34 PLGLB2 ITGB7 KIAA1217 GPALPP1 HOMER3 RGS14 EGFLAM NADSYN1 ACYP2 MUC20 ACSBG1 TMPRSS2 TBC1D5 WDR83 CYB561D2 WRAP73 LRATD1 FMN1 DYNC1LI2 NPHP4 TLE3 PBXIP1 TEX26 MALT1 AK8 HOOK2 HAVCR2 NUDT4 PHC3 ZBTB32 ABCA4 CYSTM1 PHB2 KMT5B PRKCA ARHGEF7

Column: medi-105-e45447-s001.xlsx-Table_S4-Unnamed_9
Genes (180): DPP4 FAM234B CLK3 PHF10 PCGF3 PHB2 DCTN1 ZFHX3 CERS2 RNF144A RPL41 LINC02210-CRHR1 ATMIN CEP152 HOMER3 IFT122 FEZF1 ITGB7 TMEM147 AP2S1 TESK2 TMPRSS2 ZNF484 CTPS1 WDR83 GPALPP1 PCDHB15 DRD4 IFNGR2 DST ANKRD24 HK2 RGPD1 ARHGEF7 TPSB2 CHRM3 DRC8 SIAH2 HOXC10 GPAT2 TUBB SMAP2 SCMH1 CYB561D2 CAMTA1 USP2 CCNF ABHD3 HAAO ZXDB MALT1 ERO1A DUSP2 ARAP1 NOP56 TACR3 TRIM68 COPS8 ITGA9 SNX8 TCIRG1 KIF18B ACSBG1 MAP2K7 LRATD1 ACYP2 ANK2 KIAA1217 PBXIP1 MOGAT2 BOK PRKCA RASGEF1A CSNK1G2 GAS2L1 MAP6D1 CELF2 AK8 NKX2-6 PTPRS MSI2 POLR2J SALL1 KLHDC2 ICAM2 TBC1D5 TSPAN9 NAP1L1 TSHZ3 USP20 CDPF1 LRRTM4 WRAP73 THUMPD3 NPHP4 KLHL15 DPH1 MYLK4 ANKS1B TEX26 CYSTM1 RNPEPL1 KLK15 ADAMTS12 RFX5 FER1L5 RECQL4 MPRIP PHC3 TLE3 ZBTB32 NDUFS7 NUDT4 IQCK NADSYN1 MED24 GDPD2 PKMYT1 ERP29 MRPS22 PROC ZNF582 RGS14 ZFTRAF1 CYREN CAB39L HOOK2 ATG14 ELMO1 GHDC PTPN2 ZNF341 GRB10 GLS TMEM41A NMUR1 KMT5B MUC20 UBQLN1 CTDSP1 HECA HAVCR2 AIP RNF43 UBE2I NID2 EGFLAM SLC13A1 WWP1 CPT2 PYGB PTPN7 CSE1L ANKRD11 FADD BLTP3B UBE2Q1 SIX3 RNF187 AHDC1 GFOD1 SERP2 FN3KRP TMEM132D ABCA4 DYNC1LI2 AOAH FMN1 CHRNB3 CRABP2 TMCC3 ZNG1E KRT86 IL27RA CFC1B MVB12A TSPAN11 PARVA RPL34 PSMD7

Column: medi-105-e45447-s001.xlsx-Table_S5-Unnamed_10
Genes (867): SLC60A2 OAZ2 DPF2 SRSF10 CD34 CLCC1 SCIN ISG20L2 F11R IFT20 ARMC9 IRAK4 ALDH1L1 ARL2 SYNJ2BP TSPAN31 PACS2 FGD4 NR1I3 NFKBIB FOSB FAM114A1 CYBC1 ALG9 MTFR1L PDE12 ATCAY PTCH1 ZNG1E LRRC58 SMU1 GREB1 FBLIM1 HNRNPUL1 COPS7B HES2 ZNF70 GTF2H3 ARMC8 ZNF26 ABHD2 WNK4 RUVBL1 USP33 FAM221A BEST1 DHTKD1 HEXA ELMOD1 L1TD1 SS18 MED25 RPAIN GJC1 KCNN1 MKNK1 EIF5A2 MID1IP1 METTL16 BCR ZFYVE16 PLEKHB2 HSPA4L KCNK6 CAND1 MIGA1 METTL2B CYP46A1 CACNB2 WDR83OS REX1BD PAK3 ADAM10 BACE2 GNE PROSER3 DENND10 FNTA NOL9 ABCD4 PAK4 BMAL2 ABCG1 QTMAN IAH1 DDX6 TMEM41B JAKMIP2 PYGL CFAP74 MDM2 LRRC51 EXD1 DNAL1 NLRP12 CMSS1 GPR82 FKBP5 ABHD14A GATD1 SETDB2 CD226 CCDC122 CACUL1 RPP14 ZSWIM7 SPA17 FAM110D FOXP4 BCL2L15 ARHGAP1 MAP3K9 MAVS GOLGA6L6 ABCB9 PEX26 CHRNB1 CYB5A TBXA2R SSTR2 CCDC150 NLRP1 SPAST NPEPPS NDUFV3 PDLIM5 SFI1 SERPINB9 GPNMB PHF6 C19orf12 ZSCAN12 TAT MDC1 ZNF442 MGAT4A KANK2 IRS2 EPB41 KIF1C TYRO3 DMAC2L LETMD1 TRIM41 POPDC1 EHD4 SLC35A3 RPS29 CYTH2 IRGQ ZNF454 MYEF2 TNFRSF1B MTO1 STEEP1 CACNB4 GFOD2 TMEM168 TVP23C TNFRSF13C RNPEPL1 BCDIN3D SYAP1 RBMS2 ZCCHC4 APOL1 NUPR1 HMCN2 TYW5 GOLGA6L1 NXN ATP9B HSCB TMEM107 PGBD5 POLR3A APOE PTCHD4 ZFTRAF1 LY75 G6PC3 GARIN1A ZNF417 SIRAL2 HOOK3 TAS2R4 TBCCD1 TOR1AIP1 PDP2 DUSP28 DPPA4 BHMT2 RNFT2 PEX13 CPM SPPL2A CNKSR3 ENAH ERCC4 NRP2 GLMP FAM9C METTL21A MRS2 ZCCHC8 MAPK1IP1L ATXN3 TSLIG3C NR4A1 PHACTR1 TGFBRAP1 TSPAN14 TAOK1 N4BP2L2 NAV1 MRO RPL7L1 NXPE3 CHFR MPP7 YIPF4 APOBEC3D PNPT1 UGGT1 AMY1B CHMP4C PCSK7 AFG2A UGDH KREMEN1 GPRC5C RAD51D TARS2 AK1 URGCP STRN3 TRIM68 BLM HINFP WDR76 SMG1 TRAPPC2 EVI5L AP1M1 FBXO22 LILRB1 ENTR1 PTGIS POLK IGFBP2 WDR62 COX4I1 DTX3L ECHDC2 TRIM5 PDE4DIP POU5F2 ZNF556 FEM1A AARSD1 WDR55 IL17RD PTRH1 TBC1D32 PHF12 RPS6KA6 CYP4V2 ZNF526 C2CD2L ZNF589 TRPV1 USF3 RNASEK APAF1 RAB11FIP1 UNC45A SYNE1 SFT2D2 DDX27 CCBE1 EPN1 ZNF585B VPS4A PKNOX1 SALL1 MRPS33 ZSCAN29 SUGP2 PTGR1 LAT2 NALCN CRYZL1 SPATS2 IFT54 STXBP4 DMC1 TSPAN10 LRRIQ1 TUFT1 RNF170 KLC1 SLC26A2 ZNF839 ZNF709 EIF2AK2 ISLR2 TERB1 ZNF550 BMPR1A TRIM24 RABL2A PLEKHA5 TLR7 ITGB8 FCSK SGK3 PLXNA3 NAA25 ACSL6 DISP2 PGBD4 SYNPO2 MEFV ITGA3 LYRM7 GP2 G3BP2 MICALL1 DERL2 SNUPN CLK3 IFNLR1 SLC25A30 ZNF383 KCNJ3 RGPD2 EXTL3 ANKRD12 ZYG11A BAZ2B TTC19 RRP7A MAN2C1 RAB5B LRRD1 TMED4 PPIL6 CSAD CDKL5 KCNA7 GCNT3 PTAFR CASP8 EYA3 SIX4 AAK1 ZNF596 SLC2A5 HYPK ARIH1 POU2F1 USP6NL CFAP263 SVOP ORAI1 SYMPK RPS27L APOBEC3A ENDOV GPX8 KDM1A MPP4 TM7SF3 LLPH SLC33A1 PLCD3 CEP104 CA5B CHST12 SMIM14 CERT1 AVIL STEAP2 RNF115 DENND2C SFXN2 LIPG DPP9 TTPAL HIF1AN ATF7IP HPS4 FAM161A OLFML2A CPT1A NUMB SEMA4F PABIR3 POMGNT1 AP5B1 TFDP2 FARP1 POLR2H PPM1K GTF2IRD2 C1orf174 NUP62 AFMID SLC13A5 WDR45 PCNX4 PRKCA ZBTB8B OGFOD1 ZNF283 AS3MT ATG14 GPR155 NETO2 TMC6 ZBTB8A AKAP13 DPP4 JOSD1 SCUBE1 DUOX1 UNKL PIN1 CCDC180 WFDC1 NAIF1 PCDHA9 PLEKHA1 MAP7D3 RNF7 TLR3 TTC39B WTIP CCR6 LIG3 CCDC32 SHROOM1 GOLGA6L22 NUCB2 RBM23 GABPB2 NPHP3 FOXK1 ORAI2 C9orf85 FAM204A ARMC10 CIPC STYX DSEL TSNAX VENTX RNF157 STPG1 DDX55 ZMAT3 RSBN1L SIRT5 DUOX2 C5AR2 SLC35E3 NMT2 GTPBP10 PPM1F IRAK3 CTSB C12orf60 ADRA1A MLXIPL YES1 GTF2IRD2B NAAA TRIM73 CFLAR BNIPL KCNG1 SFXN1 STK17B PTGIR PCDHGA6 TJAP1 SEC11C MDM4 CRX NF2 FBXO27 NRIP3 UBXN7 FBXO48 PNPO ZNF527 SEPTIN7 DFFA UPK1B CLN8 PSMA6 PCDH11Y GABRB3 ATF6 SUPT16H SEC14L4 CALM2 DHX57 ACBD5 TONSL LIAS QTRT2 BRWD1 CCDC90B PRR13 SLC35F5 COX18 SREK1IP1 ENTREP3 PM20D2 CMKLR2 DOP1B MED11 VRK3 DNAJA3 ACER3 XPNPEP3 PSMD9 RAB21 RXYLT1 FBXO45 BIRC5 GTF2I DPH6 NUBPL CCDC158 SWAP70 NKAP ZNF264 DIP2A RCN2 THAP6 OSBPL2 LCLAT1 TAOK3 ZNF780B ZNF114 SLC60A1 ME2 FBXO36 PPP2R3B SNX5 RBM34 NUAK2 GAPVD1 HACD2 DIPK2B CHP1 AKR1B1 PML DSTYK SHE CLIC2 TANGO2 TMEM120B COA7 RND2 NME6 MRPL42 CYP20A1 ECE1 KLLN ICA1L TRPM4 PPIP5K2 ANAPC16 ARPC5 CEP78 INAVA TTC28 RP1L1 TRAPPC5 IFT56 CBX5 GBP4 LTBP4 CEP41 CCNI SPATA33 ZFYVE21 LDLR FBXL18 ZSCAN2 AP5S1 NOS1 METTL14 STX8 POU5F1 TCF23 NUBP2 DFFB TNFRSF1A ANXA11 DLST LYZ DEPDC4 ALG5 LASP1 ZNF665 PAPLN SPNS1 PCDHB9 ICOSLG GALNT16 STAP2 SMAD2 SLC4A1 XIAP RHOF CDHR4 SDCCAG8 MED22 NKTR HSD17B13 IBA57 GTPBP3 DSC3 KLHL30 HAT1 TRAF3IP2 AK9 GEMIN6 IFNGR2 TRIM7 ANAPC1 VIRMA SLC4A8 PDE6A CABYR TMEM130 SNF8 CYB561A3 ABI2 MICOS13 GTF2H2 FLT3LG SENP5 SLC14A2 PHACTR4 UBE2G2 POGLUT3 ZNF891 CNEP1R1 CAPS SOX7 TRIP11 MAP3K14 HILPDA SNTB2 ZNF106 ZNF286A FAM153A ANKLE2 LRCH3 HEMK1 ZNF8 GALNT15 SNRPD1 AGO3 VEZT ZNG1C KIAA1191 SZT2 SCAI PHLDB2 SPPL3 SLC31A1 IVD CALCOCO2 PPHLN1 GNAI2 NWD1 IKZF3 SDHC PLLP MORC3 CD59 TLCD2 NMNAT1 TRMT9B RBM28 ADGRA3 EMC10 PGAM5 DESI1 SELENON PTPN7 TMED2 PHLDA1 MUTYH LRRC57 PSMG4 ZNF253 RASGRP4 MFAP5 PXMP4 RFWD3 ANKRD16 UBN2 NAGK HAVCR2 ATP7A YEATS2 SLFN13 SSH1 L2HGDH STRIP2 NRDE2 SYT17 CCDC30 PHKG1 GRM6 RFT1 ZNF554 NUDT4 GPT2 AIPL1 POLD4 KBTBD12 MTX3 PIF1 MTMR9 NT5DC3 PRXL2C POLA2 PLPP2 UNC13D OR7D2 TGFBR3 RPS6KA5 NDRG2 MXRA7 NUGGC RHBDF2 PCDHB1 FBXO42 RAB11A XKR4 MPI ARL16 FLRT2 ZNF483 ALDH2 ANKRD9 ZNF506 ZNF101 PARVB ZNF2 RAB3B CA14 AACS AKAP5 MSL1 HARS1 HCAR1 CYB5R3 MORN3 NUDT15 WDR82 RBBP5 MAPK9 LTBR LLGL1 PRKN KIAA0319L EXPH5 TBC1D24 LPP HPS5 VPS11 INIP NOA1 SEC14L1 MOCS3 SPIB CEBPZOS TBC1D15 INMT RPS6KB2 PAPOLG SYT12 RPL14 KIAA1143 SLC35F1 RABGAP1 PDE6B PIK3C2B MAFF ZNF713 CLDN11 ZNF329 AVL9 NRG4 LIX1L NCBP3 BORCS7 U2AF1L4 ESYT1 COMMD4 UBIAD1 PARK7 SON STARD9 NELFCD TRIM72 NEK8 PHF20 SEPTIN2 ACOT9 COX5B EMP2 CCDC157 CCL5 HAMP C4orf36 DYNLT1 MFSD11 SIRT2 SH2D3A GATC RBM6 CGAS HYLS1 PYGO1 HSD11B1L AP4S1 KCTD20 RPS26 ZNF850 CA5A ZNF543 ATP1B4 COQ6 GLB1L ZBTB43 HMG20B NEK9 KCTD18 ZNF260 BTBD7 GCNA FN3KRP CCDC142 RSPH3 MVB12A TIE1 TUBGCP6 MAPK12 SENP8 DENR UIMC1 MCF2L2 GPALPP1 ZNF766 PDE4C YIPF6 CASP2

Column: medi-105-e45447-s001.xlsx-Table_S5-Unnamed_11
Genes (869): ANKLE2 FAM114A1 GPALPP1 TNFRSF13C ADGRA3 CCDC157 CCDC142 ARMC8 ORAI2 PHF6 CLDN11 AGO3 FBLIM1 NUAK2 DDX27 PIK3C2B NF2 DDX55 UBXN7 ZFYVE21 EHD4 QTRT2 SPIB APAF1 NPEPPS UNKL DMAC2L SENP5 CCDC30 UBE2G2 ESYT1 SFT2D2 RBM28 DENR CHFR RPS29 WDR83OS STYX POLD4 ZSCAN29 STEAP2 TRIM7 PDLIM5 MCF2L2 AACS SUPT16H TBC1D32 FCSK EPN1 ABI2 C5AR2 BIRC5 MED11 TMC6 SIX4 DEPDC4 GPRC5C CCDC158 PARK7 KCTD20 NLRP12 ATP9B ZNF709 ZNF526 CACNB4 WNK4 BCDIN3D EYA3 ENDOV PTRH1 NEK9 SCUBE1 AS3MT OAZ2 CAPS ABHD2 MKNK1 PLPP2 CCDC150 PGBD5 INMT METTL21A LETMD1 CMKLR2 IRGQ MLXIPL IRAK3 FBXO45 POLR2J3 CASP8 RCN2 BRWD1 SSTR2 ALG9 MVB12A DNAJA3 CYP46A1 ZNF383 GLMP TSPAN31 BTBD7 CYTH2 HYPK SLC31A1 GPT2 KBTBD12 CHMP4C UPK1B SYAP1 TLCD2 SIRT5 CASP2 EXTL3 CEP41 ZNF454 GTF2IRD2 KIF1C SOD2 SCAI SNRPD1 CCBE1 TAS2R4 MDC1 ARHGAP1 RBM23 BACE2 RNF115 PCDHA9 SMAD2 SOX7 PDE6A CHST12 TAT PAPLN MAFF CYB5R3 RPP14 RPS6KA5 CDKL5 C9orf85 L1TD1 HPS5 RBBP5 MTMR9 DUSP28 LRRC58 QTMAN GABRB3 PRKN XKR4 ZNF589 ANAPC1 EXPH5 VEZT PLCD3 UNC45A STEEP1 TCF23 CHRNB1 PCDHGA6 SPPL3 GPR82 CCDC90B TFDP2 ARIH1 PSMD9 SLC14A2 SPATA33 FOXK1 GTF2H2 POU5F1 RAD51D ZBTB8A C12orf60 EPB41 APOBEC3D TSNAX KDM1A PIN1 DPF2 NOA1 FAM221A FGD4 SHROOM1 GARIN1A TANGO2 ZNF585B TMED2 ALDH2 SVOP NMT2 FAM161A AP4S1 SH2D3A XPNPEP3 RPS6KA6 HYLS1 SREK1IP1 MAPK1IP1L HARS1 AKR1B1 ATG14 DTX3L ZNF283 SALL1 DOP1B MICALL1 SMG1 HINFP PPM1K HAMP ZNF101 EIF5A2 DLST COPS7B GREB1 TMEM41B WTIP FBXO36 MRO MTO1 IKZF3 PIF1 UGGT1 VPS4A RAB11A GAPVD1 SPATS2 POLA2 SLC4A1 PCDHB1 NXPE3 SELENON URGCP FAM204A METTL16 ABCG1 GEMIN6 SLC35F1 DSTYK CHP1 ACOT9 DPH6 LYRM7 MYEF2 SCIN HNRNPUL1 NOL9 FN3KRP STRN3 IBA57 ZFYVE16 CCL5 FBXO22 SYMPK PEX13 ZBTB8B AFG2A MAPK12 ATXN3 C4orf36 NT5DC3 CBX5 PABIR3 LLPH ECHDC2 LTBP4 APOE SLC2A5 PML ZNF329 CFAP263 AKAP13 KREMEN1 ORAI1 NUGGC NXN PLEKHB2 RABGAP1 PTAFR AK1 CYB561A3 DSEL COQ6 CD59 ICA1L L2HGDH RNF7 ZNF556 MED25 LRCH3 ZNF527 GPR155 LRRIQ1 TTC28 HACD2 HAVCR2 AAK1 ZNG1E PEX26 SEC14L4 VPS11 POGLUT3 ATF7IP NKAP ZNF70 TTPAL IAH1 KIAA1191 SENP8 SLC4A8 ZNF483 RXYLT1 TMEM168 THAP6 RHBDF2 EMC10 CEP78 CYB5A SLFN13 ENTR1 RAB21 PXMP4 NUP62 ZMAT3 PYGO1 MAP3K9 NUCB2 AARSD1 FAM9C ZNF260 NPHP3 AMY1B ZNF106 DDX6 ZSCAN12 ARMC10 ATCAY DHX57 ELMOD1 ECE1 TRIM73 MAVS RUVBL1 HOOK3 MID1IP1 TMED4 SLC35E3 WDR62 GFOD2 COMMD4 PKNOX1 HSCB RAB3B AVIL NRG4 ZCCHC4 C2CD2L FNTA KANK2 CFAP74 RPS26 MED22 PGBD4 PTGIR CLK3 RAB11FIP1 CLIC2 NUPR1 ALG5 GPNMB GOLGA6L6 KLHL30 RPS6KB2 BCR FAM110D SUGP2 ENTREP3 IFNLR1 POPDC1 AP5S1 FBXL18 ZNF766 TSPAN10 LY75 PM20D2 PPHLN1 ZCCHC8 MRPS33 SLC60A1 INAVA MPP7 MAP3K14 ACBD5 RNF157 PDE4C NALCN SEPTIN7 RP1L1 LAT2 ZSCAN2 LRRD1 RRP7A ZSWIM7 HCAR1 HSPA4L GNAI2 ZFTRAF1 PHLDA1 FLT3LG SS18 ATP1B4 GTPBP10 RPL14 G6PC3 SDHC TBC1D15 PAPOLG TNFRSF1A SNTB2 SNUPN PHLDB2 TRAF3IP2 SERPINB9 HAT1 NAIF1 NME6 MPP4 PDE12 NAAA CRX TYRO3 DNAL1 MAPK9 MRS2 BCL2L15 TRAPPC2 TONSL YES1 PHKG1 USP6NL SLC35A3 NUDT4 GATC ZNF286A FOXP4 STX8 SFXN1 ZNF891 NUDT15 POLK ALDH1L1 PDE6B CA5A NAGK CSAD NRP2 PSMG4 STARD9 KLLN SPNS1 MAP7D3 HES2 ACSL6 PDE4DIP RFWD3 JOSD1 ME2 DMC1 NAA25 DSC3 ZNF114 HMG20B ZNF417 IFT54 RNFT2 ITGA3 DFFB RFT1 NR1I3 PTCHD4 PPIP5K2 LIX1L CA5B PLEKHA1 ABHD14A LYZ NDUFV3 KCNA7 C1orf174 VENTX METTL14 PTCH1 MPI ZNF596 TRPM4 PCDHB9 GATD1 STRIP2 OLFML2A NR4A1 MGAT4A WDR45 ZNF554 COX4I1 MICOS13 SLC26A2 SYNPO2 SLC33A1 MTFR1L CNEP1R1 REX1BD PLXNA3 UNC13D AVL9 STAP2 F11R FBXO48 RHOF KCNJ3 JAKMIP2 MEFV PTGIS SHE HSD11B1L RND2 LRRC57 COX18 ZNF850 MTX3 ZNF8 SMU1 FARP1 TNFRSF1B IFNGR2 SYNJ2BP PNPO GCNT3 CALCOCO2 TBCCD1 BHMT2 PACS2 PHACTR1 ZNF665 GLB1L DERL2 HEMK1 ZNF839 WDR55 WDR76 FAM153A PRR13 POLR2H VRK3 CEP104 EXOC3L2 KCTD18 FEM1A HMCN2 U2AF1L4 IRS2 SWAP70 TBC1D24 SLC60A2 PAK4 COA7 ARL16 CMSS1 TARS2 PPM1F CABYR RSPH3 LTBR SMIM14 ITGB8 MAN2C1 PGAM5 RASGRP4 MDM2 YIPF6 MFSD11 DHTKD1 LASP1 LIPG AK9 CFLAR GABPB2 TERB1 TMEM107 GTPBP3 N4BP2L2 DENND10 TMEM120B SNX5 DIPK2B CERT1 PNPT1 TGFBRAP1 SFXN2 KCNN1 CYP20A1 XIAP PRXL2C PYGL KLC1 NOS1 EXD1 GTF2I GTF2H3 PPIL6 UIMC1 SLC35F5 CNKSR3 ZNF264 CD34 RNPEPL1 CLN8 CIPC BLM NEK8 TGFBR3 CGAS ATF6 UBIAD1 GJC1 KCNG1 POU2F1 IL17RD IVD ZNF543 ARPC5 FBXO42 LILRB1 DFFA TRAPPC5 COX5B NKTR METTL2B ADRA1A NFKBIB DENND2C DISP2 ATP7A CCR6 NUMB NWD1 EVI5L DUOX2 SCNM1 GP2 NRDE2 TRPV1 DYNLT1 ARMC9 TUBGCP6 PTGR1 AKAP5 ERCC4 HPS4 TIE1 IFT20 UGDH RPS27L LIAS ADAM10 TMEM130 TTC19 GOLGA6L1 INIP TSPAN14 EIF2AK2 DIP2A ZNF713 SLC13A5 WFDC1 TM7SF3 PAK3 MXRA7 DESI1 HSD17B13 PROSER3 RSBN1L RBMS2 GRM6 TRMT9B SFI1 SEC14L1 SZT2 STK17B SLC25A30 PHF12 SPAST TBXA2R STXBP4 ZNF550 KIAA0319L TRIM5 ENAH PPP2R3B ANXA11 NRIP3 CDHR4 SPPL2A USP33 TRIM72 GOLGA6L22 POMGNT1 ANKRD16 PCNX4 RBM34 TLR7 C19orf12 TTC39B GBP4 SRSF10 AFMID IFT56 ANAPC16 TYW5 DPP4 LPP TRIM68 CRYZL1 FOSB RBM6 RNASEK NETO2 STPG1 TAOK3 SETDB2 ZNF506 TRIP11 PRKCA NMNAT1 SDCCAG8 ZNF442 GNE TSLIG3C SIRT2 SEC11C VIRMA BORCS7 PLLP PDP2 KIAA1143 RNF170 PSMA6 PHACTR4 APOBEC3A RABL2A G3BP2 PCDH11Y MRPL42 AIPL1 ISLR2 GTF2IRD2B TJAP1 YEATS2 MDM4 CA14 PCSK7 DPPA4 PARVB ARL2 CYBC1 CACNB2 SON TLR3 NUBPL CCDC122 PHF20 CCDC32 RPAIN BMPR1A MORN3 CEBPZOS LLGL1 TAOK1 ABCB9 POU5F2 DPP9 CYP4V2 ICOSLG BAZ2B GALNT16 YIPF4 CLCC1 PTPN7 FBXO27 TOR1AIP1 GCNA ZYG11A SYT17 ZNF253 WDR82 GALNT15 CTSB CAND1 CCNI GPX8 RPL7L1 RAB5B TUFT1 FLRT2 DUOX1 KCNK6 IRAK4 AP5B1 ANKRD9 MUTYH HILPDA HIF1AN RGPD2 APOL1 SNF8 HEXA IGFBP2 ANKRD12 SIRAL2 SEMA4F CACUL1 TRIM24 AP1M1 NLRP1 UBN2 CD226 NELFCD CPM SYNE1 LCLAT1 ZNF780B SGK3 SYT12 LRTOMT CALM2 MOCS3 ISG20L2 CCDC180 MSL1 ZNF26 USF3 ZNF2 POLR3A LIG3 BMAL2 ACER3 TVP23C ZBTB43 OR7D2 NUBP2 CPT1A SSH1 TRIM41 SPA17 MFAP5 PLEKHA5 MORC3 ABCD4 OGFOD1 NCBP3 MIGA1 FKBP5 BNIPL NDRG2 BEST1 LDLR OSBPL2 NAV1 EMP2
